Source: Rummagene, which extracts columns of genes from supplementary tables. Genes are given as human symbols even where the study used another organism, and not in the table's order.

Genes (52): IL20 EFNA2 NAE1 CA4 WDFY1 SMC1B KPNA7 GNAS PPM1N HOXD3 COCH PATJ CYP3A7 OR51Q1 IBSP RIBC2 ALX1 PSPC1 SLC22A8 ANXA3 NT5M TMCO4 METTL24 HS3ST3A1 GYS1 LY86 CPO FTL MTNAP1 CA7 SEMA3E TXNDC15 HOXD4 ASNS RGS10 ABCA3 MNS1 BCAR3 TTC17 STK17B ZBTB12 FIGLA TMEM86A RGS1 MRPL44 ELSPBP1 MYCBPAP SCNN1G PSG7 ZFP37 SIRAL2 IFI16
Column: 41398_2020_906_MOESM3_ESM.xls-Replicated_SignificantGenes_SI-SYMBOL
Caption: Ppermuted < 0.05 genes associated with any of the subdomains (Fig. 4; Supplementary Tables **6**)  Supplementary Table 6

Genes (33): BMP5 TTC17 SLC36A3 GYS1 LHB TTLL5 PIGQ DAPK3 PYGL OR5M8 SCGB2B2 PIEZO1 JAK3 SLC15A5 API5 PPM1N COBLL1 PSMD6 ERMARD DAGLA UQCC4 CCNT1 THOC7 COL23A1 KMT2D MYOM3 TNFAIP3 RUVBL2 CCDC39 MRPL24 KANSL2 MRTFA ATP12A
Column: 41398_2020_906_MOESM3_ESM.xls-Replicated_SignificantGenes_JA-SYMBOL
Caption: Ppermuted < 0.05 genes associated with any of the subdomains (Fig. 4; Supplementary Tables **6**)  Supplementary Table 6

Genes (58): MTNR1A KIAA0319L COPS9 MNS1 LRTOMT ADRB1 WDR17 STARD5 BLVRA SCN5A PGLYRP2 IL18BP PCSK6 RSPO3 PARVA RNF121 ITGB5 LAMTOR1 LTV1 TRPC4 ASB8 UNC13B IL7R E2F7 CECR2 ANAPC15 LHB C14orf119 PPP1R7 TM4SF4 UBAC1 INTS14 ZNF664 SLC24A1 EXOG OR2A4 CGB3 CCRL2 MYO1E RNF130 HACD3 TDRD6 CRYZL1 PFKM TTLL1 COPB2 HNRNPH1 NUMA1 UHMK1 IL20 ZNF99 BRD3 HMGCLL1 CAMK2D DPP8 HMOX1 ENPP3 DGUOK
Column: 41398_2020_906_MOESM3_ESM.xls-Replicated_SignificantGenes_PI-SYMBOL
Caption: Ppermuted < 0.05 genes associated with any of the subdomains (Fig. 4; Supplementary Tables **6**)  Supplementary Table 6

Genes (45): SNX1 PSTK ICA1 FIGNL2 MLLT10 ZNF789 N4BP1 TEX15 TCN2 TNFSF8 ZKSCAN5 DNAJC1 AMPD3 DNAJC2 PID1 FBXW2 RHAG CPSF4 ARL14EP NAPEPLD THRA TM4SF4 SLAMF1 SOX21 ZNF680 SKIDA1 SQOR PXN SLC26A5 SCN8A MPPED2 CCDC68 OR10G3 PSMC2 COBLL1 ZNF394 PSMD5 PES1 RAB8B LIPJ OXLD1 PMPCB PLG CIAO2A TNFSF15
Column: 41398_2020_906_MOESM3_ESM.xls-Replicated_SignificantGenes_NV-SYMBOL
Caption: Ppermuted < 0.05 genes associated with any of the subdomains (Fig. 4; Supplementary Tables **6**)  Supplementary Table 6

Genes (49): HOXD10 TNFRSF10D RINT1 KLHL25 SH3RF2 RGS10 HTR3B CMIP SPATA31E1 RALGAPA2 ATP2C2 FKBP8 LGALS4 CLDN25 TMPRSS5 ADAMTS10 ARMC12 KIZ SAAL1 DDX49 APOD HOMER3 PUS7 GLOD4 MRGPRX3 GATAD1 SLC16A5 GALNT7 KLHL30 PSG1 OR2S2 MYOCD MAML3 AKAP13 MYOG AGA GPR21 FAM153A RAG1 METTL6 OPA1 ZW10 MAT2A PTPRQ VAMP5 RNPS1 KCNS2 PGC MERTK
Column: 41398_2020_906_MOESM3_ESM.xls-Replicated_SignificantGenes_RB-SYMBOL
Caption: Ppermuted < 0.05 genes associated with any of the subdomains (Fig. 4; Supplementary Tables **6**)  Supplementary Table 6

Genes (57): MTMR14 SPSB1 ACR ERBB4 C6orf132 SPN AGAP5 HSD11B1L ZFYVE21 CIB4 MS4A13 NSUN5 NLRP3 ANKK1 KIAA1755 RPL36 TTC12 CDC37 TSGA13 AK8 KCNQ5 SYCP2L KRT6C KIAA0319 MICOS13 SAFB CATSPERD C8B GRIN3A EMP1 IDH3B LNPEP ZNF814 PPP1R13B ARAP3 ZSWIM8 ASIP GNG2 LONP1 KRT6A COPG2 FBXO22 MOB1B SEC11A SERP2 AIM2 ARL15 KL TMED5 ACSBG2 ZGLP1 CEP55 OR2B2 NDST2 TRPS1 KMT5C ATP1A2
Column: 41398_2020_906_MOESM3_ESM.xls-Replicated_SignificantGenes_RI-SYMBOL
Caption: Ppermuted < 0.05 genes associated with any of the subdomains (Fig. 4; Supplementary Tables **6**)  Supplementary Table 6

Paper: PMC7335742
